Source: Rummagene, which extracts columns of genes from supplementary tables. Genes are given as human symbols even where the study used another organism, and not in the table's order.

Genes (11): FAM9B, CYP2C9, BMF, ARPC1A, HHEX, CYP19A1, SULT2A1, JMJD1C, TRIM4, SHBG, BCL2L11
Column: fendo-12-683226.nxml--Gene
Caption: exposure at a genome-wide significance level (P<5×10−8). A linkage disequilibrium (LD) test ( Supplementary **Table 1**)  Characteristics of SNPs for exposures from GWASCYP19A1FAM9BMIRBCL2L11ARPC1ATRIM4HHEXCYP2C9BMFSULT2A1JMJD1CSHBG

Paper: PMC8261132
